Paper: PMC9617877 (part 2 of 5)
Gene lists read by software from the paper's tables and supplementary files (Rummagene). Names were converted to human gene symbols, whatever the organism studied; row order is not kept.

Column: 41467_2022_34179_MOESM7_ESM.xlsx-Fig_4e-Unnamed_1
Genes (1723): AASDH, ABAT, ABHD11, ABHD15, ABHD18, ABHD6, ABR, ACBD4, ACRBP, ACSF3, ACTMAP, ACTN2, ACTR3B, ACTRT3, ADAM8, ADAMTS6, ADCK1, ADCY1, ADCY7, ADORA2B, ADPRH, ADPRM, AFAP1L1, AFAP1L2, AFF3, AFG1L, AGAP2, AGAP4, AGAP6, AGO4, AGPAT4, AHNAK2, AHRR, AJAP1, AK5, AK6, AKAP10, AKAP6, AKR7L, ALPK1, ALPK2, ALPK3, ALS2CL, ALX4, AMIGO1, ANGEL2, ANGPTL2, ANKDD1B, ANKEF1, ANKFN1, ANKHD1-EIF4EBP3, ANKLE1, ANKMY1, ANKRD1, ANKRD23, ANKRD26, ANKRD31, ANKRD33B, ANKRD34A, ANKRD44, ANKRD46, ANKRD6, ANKS1A, ANKS6, ANO1, ANTXR2, ANXA3, AP3B2, AP3S2, AP4M1, AP5S1, APLF, APOBEC3D, APOBEC3F, APOL3, APPBP2, ARHGAP19, ARHGAP25, ARHGAP28, ARHGAP30, ARHGAP31, ARHGAP35, ARHGEF17, ARHGEF37, ARHGEF39, ARHGEF4, ARHGEF40, ARHGEF9, ARMC7, ARNT2, ARV1, ASAP2, ASB13, ASB16, ASB2, ASF1B, ASIC2, ASPM, ASPRV1, ASTN2, ASXL2, ATF7, ATG4C, ATL2, ATP10B, ATP10D, ATP6V1E2, ATP7B, ATPSCKMT, ATRIP, ATXN7L1, AVIL, AVL9, B3GALT1, B3GALT2, B3GALT5, B3GALT6, B3GALT9, B4GALT6, B4GALT7, BACE1, BAHCC1, BAZ1A, BAZ2B, BBS1, BBS12, BCDIN3D, BCL2L2, BEGAIN, BFAR, BFSP1, BICRA, BICRAL, BIN3, BIRC3, BLACAT1, BLM, BLOC1S5, BLTP3A, BMAL2, BMP8B, BNC1, BNC2, BRCA1, BRCA2, BRCC3, BRD3, BRD3OS, BRI3BP, BRINP2, BRME1, BRSK1, BRSK2, BSN, BTBD8, BTN2A2, BTN3A1, BTN3A3, C10orf90, C12orf43, C12orf60, C13orf46, C14orf132, C14orf93, C17orf75, C19orf44, C1RL, C1orf74, C20orf204, C21orf58, C22orf23, C2CD2, C2CD5, C2orf42, C2orf92, C3orf18, C3orf70, C5orf34, C6orf163, C6orf47, C9orf85, CAAP1, CABLES1, CABYR, CACNG8, CALML4, CAMKK1, CAMKK2, CAPN14, CARD8, CARF, CARNMT1, CASP8, CASP8AP2, CAV1, CAVIN4, CBFA2T2, CBX5, CBX6, CBX7, CBY1, CCBE1, CCDC122, CCDC125, CCDC136, CCDC14, CCDC142, CCDC144A, CCDC146, CCDC149, CCDC15, CCDC17, CCDC18, CCDC180, CCDC30, CCDC33, CCDC57, CCDC61, CCDC71, CCDC77, CCDC81, CCDC92, CCDC97, CCDC9B, CCM2, CCNB3, CD101, CD1D, CD200, CD226, CDC42EP1, CDC42SE1, CDC7, CDH7, CDKL1, CDON, CEACAM1, CEACAM19, CELSR3, CENPB, CENPI, CENPQ, CEP19, CEP41, CEP57, CEP57L1, CEP68, CEP95, CES2, CFAP263, CFAP418, CFAP44, CFAP54, CFAP97, CFP, CHAF1A, CHCHD4, CHD9, CHRM1, CHRNA10, CHST1, CHTF8, CHURC1, CIITA, CILK1, CILP2, CIMIP2C, CLCN3, CLCN4, CLHC1, CLIC5, CLIP1, CLMP, CLOCK, CLPSL1, CLSTN3, CMTM1, CMYA5, CNKSR1, CNOT10, CNR1, COL8A1, COLGALT2, COLQ, COQ5, COQ8B, CORO2A, CORO2B, COX15, CPEB1, CPEB3, CPSF2, CPT2, CRACD, CREB1, CREB3L4, CREB5, CRK, CSGALNACT1, CSNK1G1, CTIF, CTNS, CTXND1, CUBN, CUTC, CXCR5, CYB5R5, CYBC1, CYBRD1, CYP2E1, CYP2R1, CYP2U1, CYREN, DAAM2, DAB1, DACH1, DBF4B, DCAF10, DCAF4L1, DCAF7, DCAKD, DCBLD2, DCP1B, DDIT3, DEMA1, DENND11, DENND2A, DENND4B, DENND6A, DEPDC1, DEPDC4, DEPTOR, DET1, DFFA, DFFB, DGCR2, DGKG, DGKI, DHODH, DHRS3, DHTKD1, DHX32, DIPK1A, DIS3L, DISC1, DISP1, DISP2, DIXDC1, DKK2, DLGAP4, DMBT1, DNAAF10, DNAAF11, DNAAF8, DNAH1, DNAH2, DNAJA3, DNAJB5, DNAJC11, DNAJC14, DNAJC16, DNAJC18, DNAJC6, DNAL4, DNASE1, DNHD1, DOCK10, DOCK3, DOK1, DOLK, DOP1A, DPF3, DPH5, DPYSL5, DRC10, DRC3, DRC4, DRP2, DTWD1, DTX2, DTX3L, DTX4, DUS2, DUS4L, DUSP16, DUSP19, DUSP3, DYNC2I1, DZANK1, E2F5, E2F8, ECM2, EDEM3, EDNRA, EEF1AKMT1, EEF2KMT, EEFSEC, EFNA4, EFR3B, EGFR, EHHADH, EIF4EBP2, ELF4, ELK3, ELMOD2, ELMOD3, ELOVL2, ELOVL6, EMG1, EML1, EML5, ENOX1, ENOX2, ENTPD1, EPHB1, EPM2A, EPN2, EPOR, ERCC4, ERICH1, ERMAP, ERVMER34-1, ESAM, ESPL1, ESPNL, ETFBKMT, ETV5, EVA1A, EVA1C, EVI2A, EVI5L, EXD3, EXOC6, EXTL1, EYA1, EYA3, EYS, F2RL2, FADD, FAF2, FAHD1, FAM111A, FAM114A1, FAM120AOS, FAM120B, FAM120C, FAM131B, FAM161A, FAM167A, FAM184B, FAM186B, FAM20C, FAM219A, FAM227A, FAM228B, FAM53A, FAM53B, FAM78B, FAM86B1, FAN1, FANCF, FASTKD1, FAXC, FBH1, FBXL18, FBXL4, FBXO10, FBXO28, FBXO32, FBXO34, FBXO36, FBXO38, FBXO41, FBXO42, FBXO48, FBXW2, FGF1, FGF12, FGF14, FHAD1, FHIP2B, FHOD3, FIZ1, FKRP, FLACC1, FLAD1, FLI1, FLRT2, FMNL3, FRK, FRMD4A, FRMPD4, FSAF1, FSIP2, FSTL5, FUT9, FYB1, FYCO1, GABPB1, GABPB2, GABRB3, GABRG2, GABRR2, GARIN1A, GARRE1, GBGT1, GCNA, GDPD1, GDPGP1, GEMIN7, GEMIN8, GEN1, GGA3, GGPS1, GID4, GIMAP2, GIN1, GINS1, GIT2, GJA5, GLI2, GLI3, GLRB, GLT8D1, GNAL, GNAO1, GNAZ, GNB1L, GNE, GOLGA1, GOLGA3, GOLGA5, GOLPH3L, GOPC, GPALPP1, GPANK1, GPATCH1, GPR135, GPR137C, GPR157, GPR158, GPR161, GPR19, GPR39, GPR63, GPR75, GRAMD1A, GRAMD1B, GRAMD2B, GRAMD4, GRAP2, GREB1, GREB1L, GRIA2, GRID2, GSDMB, GSE1, GTF2E1, GTF2H1, GTF2IRD1, GTPBP10, GTPBP2, GUCY1A2, GVQW3, H4C9, H6PD, HABP4, HAL, HARBI1, HAUS6, HAUS7, HCN1, HDAC4, HDAC9, HEATR5A, HECW1, HECW2, HELQ, HEMK1, HEMK2, HENMT1, HFM1, HHIPL2, HIP1, HIPK2, HIRA, HLCS, HMG20A, HMGA2, HMGXB4, HOMEZ, HOXA2, HRH1, HRK, HSCB, HSD17B1, HSPA12A, HSPA1L, HSPBAP1, HVCN1, IBTK, IDI2, IDNK, IFNAR2, IFNE, IFNLR1, IFT70A, IFT81, IGIP, IKZF4, IL17RA, IL17RB, IL17RD, IL18R1, IL19, IL20RB, IL22RA1, IL6R, IL7, IL7R, ILDR2, INAVA, ING4, INHBE, INKA2, INPP5D, INSYN2B, INTS3, INTS9, INTU, IP6K1, IQCE, IQCH, IQSEC1, IQUB, IRAK1BP1, IRAK2, IRAK4, IRF2, IRF9, IRX6, ISCA2, ISM1, ITGA2, ITGB1BP2, ITGB8, ITPRIPL1, JAGN1, JAKMIP2, JAZF1, JDP2, JHY, JMJD4, JMJD7-PLA2G4B, JOSD1, JPH1, KANK2, KAT14, KATNAL2, KATNIP, KAZN, KBTBD11, KCNAB1, KCNAB3, KCNG1, KCNH1, KCNH3, KCNH5, KCNJ10, KCNK3, KCNK6, KCNMB4, KCNN3, KCNQ4, KCNQ5, KCTD18, KCTD20, KCTD21, KDM4D, KDM8, KHNYN, KIAA0040, KIAA0513, KIAA0753, KIAA0825, KIAA1143, KIAA1217, KIAA1614, KIAA1671, KIAA1755, KICS2, KIF14, KIF24, KIF26B, KIF27, KLF15, KLF7, KLHDC1, KLHDC10, KLHL22, KLHL26, KLHL27, KLHL29, KLHL3, KLHL36, KLHL42, KLRG1, KMO, KNSTRN, KNTC1, KRABD5, KRCC1, KREMEN1, KRIT1, KRT80, KSR2, L3MBTL2, LACC1, LAMC2, LASP1NB, LAT2, LBHD1, LCA5, LCA5L, LCAT, LCTL, LDAH, LDLRAD4, LEAP2, LEMD1, LEMD2, LENG1, LETM2, LETMD1, LIAT1, LIMCH1, LIMK1, LIN52, LIN7A, LINGO2, LMAN2L, LMBRD2, LMCD1, LMLN, LMTK1, LNP1, LPAR2, LPCAT1, LRFN3, LRIF1, LRIG2, LRRC20, LRRC27, LRRC39, LRRC4B, LRRC7, LRRC8D, LRRK1, LRTM3, LRTOMT, LTBP2, LYG1, LYPD6, LYSMD3, MACROH2A2, MAEA, MAML2, MAMLD1, MANEAL, MAP10, MAP3K10, MAPK13, MARCHF1, MARCHF4, MARK4, MAST4, MASTL, MAU2, MAVS, MBD5, MBTD1, MBTPS2, MC1R, MCF2L, MCOLN2, MDC1, MEAK7, MED11, MED22, MED29, MEF2C, MELK, METAP1D, METTL1, METTL15, METTL23, METTL25B, METTL2A, METTL2B, METTL4, METTL8, MFAP3L, MFNG, MFSD8, MGAT4A, MGME1, MINAR1, MKKS, MKNK1, MLH3, MLPH, MLX, MLYCD, MMACHC, MND1, MOB3A, MOB3B, MOCOS, MOCS3, MORC2, MORN1, MORN4, MOSMO, MOSPD2, MPPE1, MPST, MPV17L, MR1, MRAP2, MRM1, MRPL45, MRPS6, MRTFB, MSH5, MSI1, MSMP, MSS51, MTA1, MTCL2, MTFMT, MTFR2, MTHFR, MTHFSD, MTNAP1, MTR, MTRES1, MTRFR, MTX2, MUC5B, MUS81, MVK, MYH3, MYLK2, MYLK4, MYO16, MYOM2, MYPN, NABP1, NACC2, NAGS, NAPEPLD, NAV1, NAV2, NAV3, NBPF12, NBPF20, NBPF6, NCAM2, NCOA5, NDST3, NDUFV3, NECAB3, NEIL3, NEK8, NEMP1, NEMP2, NEURL1B, NEXN, NFATC2, NFIC, NFKBIL1, NFX1, NINL, NIPAL1, NIPAL3, NIPAL4, NIT1, NKAIN1, NLGN3, NLRX1, NME6, NMNAT1, NOL3, NOL4L, NOS2, NOTCH3, NOVA1, NPAT, NPFFR2, NPHP3, NPIPB11, NPIPB15, NPIPB3, NPIPB4, NPIPB5, NR1I3, NR6A1, NRP1, NRXN3, NSD1, NSUN3, NSUN6, NTN4, NTRK2, NTSR1, NUDT18, NUDT6, NUDT7, NUP62, NUPR1, NUTM2D, NXPH2, OBSCN, OCA2, ODAD4, OLFML2A, OMA1, ONECUT2, OPA3, OPHN1, OPN3, OR2W3, OR51B4, OR8A1, ORAI1, ORAI3, ORC2, OSBPL5, OSCP1, OSGEPL1, OTUD7B, OXTR, P2RX7, PAFAH2, PAK6, PALD1, PALLD, PAN2, PANK1, PAPLN, PAQR7, PAQR8, PARD6A, PARP9, PARS2, PAX8, PBX2, PBX4, PCDH15, PCED1B, PCLO, PCMTD1, PDE1C, PDE3A, PDE3B, PDE7B, PDE9A, PDGFB, PDZD2, PELI3, PER3, PERM1, PEX1, PFKFB4, PGCKA1, PGPEP1, PHACTR2, PHC2, PHF11, PHF20, PHF21A, PHLDB1, PHLDB2, PHLDB3, PHOSPHO2, PIGM, PIGV, PIH1D2, PIK3AP1, PIK3CD, PIP4K2B, PIP5K1C, PITPNM2, PKIA, PKN3, PKNOX2, PKP2, PKP4, PLAC8L1, PLAGL1, PLCE1, PLCH1, PLD1, PLEKHA4, PLEKHA7, PLEKHG2, PLEKHH1, PLEKHN1, PLPP7, PLXNA2, PLXNC1, PMS1, PMS2, PNPLA3, POLA2, POLG2, POLI, POLL, POLM, POLR2J3, POU6F2, PPARA, PPIL6, PPM1H, PPP1R10, PPP1R13L, PPP1R3D, PPP1R3F, PPP2R2B, PPP3CB, PPWD1, PRDM10, PRDM5, PRDM6, PRDM8, PREB, PRH1, PRICKLE3, PRIM1, PRIMPOL, PRKAA2, PRKACB, PRKCQ, PROSER3, PRR14L, PRR3, PRRX1, PRUNE1, PSEN1, PSKH1, PSRC1, PTAFR, PTCD2, PTCHD4, PTER, PTK2B, PTPDC1, PTPN22, PTPN3, PTPN9, PTPRE, PTPRH, PTPRR, PUS7L, PWWP3A, PXYLP1, PYCR3, PYGO1, PYM1, QRICH2, R3HDM2, RAB24, RAB36, RAB39A, RAB3GAP2, RAB5B, RABL2A, RABL2B, RAD51D, RAD52, RAP1GAP2, RAPGEF3, RAPGEF5, RAPGEFL1, RASGRF1, RASSF2, RASSF4, RBM15B, RBM20, RBM23, RBM43, RBM46, RBMS2, RBMS3, RCAN3, RDH10, RECQL5, RELB, REP15, RETREG1, RETREG2, REXO1, RFC4, RFWD3, RFX1, RFX2, RFX3, RGMA, RGP1, RGS14, RGS17, RGS19, RGS7, RHBDD1, RHBDF2, RHBDL2, RHNO1, RHOBTB1, RHOBTB3, RHOT1, RIGI, RILPL1, RIMKLA, RIMS2, RIN3, RIOX1, RIPK1, RIPOR2, RMI1, RMI2, RMND5B, RNF111, RNF135, RNF144A, RNF146, RNF170, RNF207, RNF213, RNF214, RNF215, RNF34, RNF41, RNFT2, ROBO4, RPA2, RPAP1, RPAP2, RPGRIP1L, RPP14, RPS6KL1, RSKR, RTKN, RTN4IP1, RUBCN, RUBCNL, RUMY2, RUMY3, RUMY4, RUNX2, RWDD2B, RXYLT1, S100PBP, SACK1B, SACK1G, SAMD12, SAMD13, SAMD15, SAMD4A, SAMD4B, SAPCD1, SARM1, SAYSD1, SBNO2, SCART1, SCG2, SCN2A, SCN8A, SCYL3, SDK1, SEC22A, SELENOI, SEMA3D, SENP1, SENP8, SERAC1, SETDB2, SGF29, SH3D19, SH3PXD2A, SH3PXD2B, SH3RF3, SH3TC1, SH3TC2, SHANK3, SHISA9, SHISAL1, SHLD2, SHROOM4, SIK2, SIM2, SIMC1, SIPA1L3, SIRT3, SIRT5, SKA3, SLAIN1, SLAMF7, SLC16A6, SLC16A7, SLC16A9, SLC17A5, SLC19A3, SLC1A1, SLC1A3, SLC22A23, SLC24A1, SLC24A2, SLC25A17, SLC25A37, SLC25A43, SLC26A2, SLC26A4, SLC28A3, SLC29A2, SLC2A10, SLC2A6, SLC30A4, SLC30A6, SLC33A1, SLC35B4, SLC35E2B, SLC35F3, SLC35F6, SLC35G2, SLC35H1, SLC36A1, SLC37A2, SLC38A4, SLC38A7, SLC38A9, SLC44A5, SLC46A1, SLC5A10, SLC66A1, SLC6A15, SLC6A17, SLC6A6, SLC6A9, SLC7A2, SLC7A7, SLC9A8, SLF2, SLFN12L, SLFN5, SLITRK1, SLX4, SLX4IP, SMAD6, SMAD9, SMARCAD1, SMARCAL1, SMCR8, SMG9, SMIM14, SMIM20, SMKR1, SMUG1, SNAP29, SNAPIN, SNORC, SNTB2, SNX19, SNX21, SORBS2, SOX10, SOX7, SP2, SPATA32, SPATA7, SPC24, SPEF2, SPESP1, SPIRE2, SPMIP4, SPRED3, SPTBN4, SPTBN5, SSC5D, SSH2, SSUH2, ST3GAL1, ST3GAL3, ST6GAL1, STAMBPL1, STARD13, STARD8, STAT5B, STEAP3, STK10, STK32A, STK38, STOML1, STON1, STOX1, STPG1, STPG4, STRADA, STXBP6, SULF1, SUOX, SUPT20H, SV2C, SVEP1, SYCP2, SYN3, SYNC, SYNE3, SYNPO, SYT1, SYTL2, SYTL5, SZT2, TAB1, TADA2A, TAF12, TAFA3, TANGO6, TANK, TAOK3, TAS2R4, TAS2R5, TASOR, TBC1D16, TBC1D2, TBC1D3L, TBCEL, TBL2, TBX19, TBXA2R, TCAF1, TCAF2, TCAP, TCEANC2, TCP10L, TDP1, TDRD7, TECPR2, TECTA, TEDC1, TEF, TEK, TENM2, TERF2, TEX15, TEX19, TFAP2B, TFCP2, TFEB, TGIF2, THAP7, THAP8, THAP9, THBS4, THEM4, THNSL1, THRB, THSD7A, THTPA, THUMPD3, TIGAR, TIGD4, TIGD5, TIGD6, TIMM9, TINF2, TIRAP, TJAP1, TK2, TLCD1, TLCD4-RWDD3, TLR1, TLR5, TM7SF2, TMC7, TMCC1, TMED8, TMEM117, TMEM120B, TMEM154, TMEM169, TMEM170B, TMEM177, TMEM185B, TMEM187, TMEM192, TMEM198, TMEM217, TMEM223, TMEM229B, TMEM234, TMEM25, TMEM267, TMEM44, TMEM62, TMEM69, TMEM79, TMOD1, TMOD2, TMPRSS5, TMTC1, TMTC2, TMTC4, TNFAIP1, TNFRSF10A, TNFRSF10C, TNFRSF11A, TNFRSF19, TNFRSF1A, TNFRSF8, TNRC6C, TNS1, TNS2, TNS3, TOE1, TOM1L2, TOMM40L, TOP3A, TOP3B, TOR1A, TOX2, TP73, TPH1, TPTE, TRABD2B, TRAF2, TRAF3IP2, TRAFD1, TRAIP, TRAK2, TRAPPC12, TRAPPC13, TREH, TRERF1, TRIM16, TRIM2, TRIM38, TRIM39, TRIM46, TRIM56, TRIM62, TRIM66, TRIM69, TRIP11, TRIQK, TRMT10B, TRMT1L, TRMT61B, TRPC1, TRPV1, TSEN2, TSGA10, TSPAN15, TSPAN2, TSTD2, TTBK2, TTC21A, TTC39B, TTC8, TTC9C, TTLL1, TTLL11, TTLL12, TTLL3, TTPAL, TTYH2, TUBD1, TULP3, TVP23A, TWIST2, TXK, TYSND1, TYW5, UACA, UBAP1L, UBE2QL1, UBE2V2, UBOX5, UCP3, UEVLD, UMPS, UNC5B, UNC5C, UNC5CL, UNK, UNKL, USP20, USP44, USP54, UVSSA, VANGL1, VASH1, VEGFD, VIPR1, VKORC1L1, VPS54, VRK3, VSIG10, VSIR, VSTM2B, VWA3A, VWCE, WBP1L, WBP2NL, WDHD1, WDR31, WDR33, WDR53, WDR59, WDR73, WDR89, WNK4, WNT10B, XIAP, XIRP2, XK, XKR5, XPNPEP3, XRCC2, XYLT1, YAE1, ZACN, ZBBX, ZBED8, ZBTB20, ZBTB37, ZBTB4, ZBTB40, ZBTB42, ZBTB47, ZBTB8A, ZC2HC1C, ZC3H10, ZC3H13, ZC3H4, ZC3H6, ZC3HC1, ZCCHC24, ZCCHC7, ZCCHC9, ZDHHC11, ZDHHC13, ZDHHC6, ZER1, ZFHX2, ZFP62, ZFP64, ZFP90, ZFYVE28, ZHX2, ZIC5, ZKSCAN1, ZKSCAN3, ZMIZ1, ZMYM1, ZMYM4, ZNF107, ZNF117, ZNF132, ZNF133, ZNF138, ZNF141, ZNF142, ZNF160, ZNF175, ZNF181, ZNF189, ZNF19, ZNF200, ZNF202, ZNF214, ZNF221, ZNF229, ZNF232, ZNF233, ZNF239, ZNF250, ZNF251, ZNF254, ZNF257, ZNF274, ZNF284, ZNF285, ZNF287, ZNF302, ZNF324, ZNF324B, ZNF334, ZNF337, ZNF346, ZNF347, ZNF362, ZNF391, ZNF396, ZNF397, ZNF404, ZNF41, ZNF415, ZNF425, ZNF429, ZNF43, ZNF431, ZNF438, ZNF439, ZNF440, ZNF454, ZNF469, ZNF470, ZNF471, ZNF483, ZNF485, ZNF486, ZNF490, ZNF491, ZNF493, ZNF502, ZNF514, ZNF517, ZNF518B, ZNF521, ZNF526, ZNF536, ZNF544, ZNF546, ZNF547, ZNF554, ZNF555, ZNF556, ZNF557, ZNF558, ZNF561, ZNF563, ZNF566, ZNF572, ZNF573, ZNF575, ZNF583, ZNF585B, ZNF594, ZNF596, ZNF605, ZNF607, ZNF609, ZNF611, ZNF616, ZNF619, ZNF620, ZNF623, ZNF624, ZNF626, ZNF627, ZNF629, ZNF641, ZNF644, ZNF646, ZNF658, ZNF66, ZNF660, ZNF665, ZNF674, ZNF676, ZNF680, ZNF681, ZNF69, ZNF691, ZNF696, ZNF7, ZNF70, ZNF700, ZNF718, ZNF724, ZNF727, ZNF729, ZNF730, ZNF737, ZNF740, ZNF75A, ZNF75D, ZNF76, ZNF761, ZNF763, ZNF764, ZNF766, ZNF772, ZNF774, ZNF775, ZNF786, ZNF79, ZNF793, ZNF8, ZNF804A, ZNF81, ZNF827, ZNF836, ZNF839, ZNF846, ZNF85, ZNF860, ZNF862, ZNF879, ZNF91, ZRANB3, ZSCAN16, ZSCAN18, ZSCAN20, ZSCAN22, ZSCAN26, ZSCAN30, ZSCAN5A, ZSWIM3, ZSWIM4, ZSWIM5, ZSWIM9, ZYG11B

Column: 41467_2022_34179_MOESM7_ESM.xlsx-Fig_4e-Unnamed_3
Genes (826): ABCA5, ABCD2, ABHD17B, ABI1, ACTBL2, ACTL10, ACVR2A, ADAMTS1, ADAMTS15, ADAT3, ADM, ADRB2, AGBL3, AHR, AJM1, AKAP5, ALK, ALKBH5, AMH, ANGPTL1, ANKRD10, ANKRD37, ANKS1B, ANXA2R, APOE, AQP3, ARC, AREG, ARGLU1, ARL17A, ARL4D, ARL6IP1, ARMC5, ARRDC3, ARRDC4, ARX, ASPDH, ATF3, ATOH1, ATOH7, ATP1B1, ATP6V0B, ATP6V0C, AUNIP, AVPI1, AXIN2, B3GNT2, BACC1, BAIAP2L2, BBC3, BCL11A, BCL2A1, BCL2L11, BCL6, BCLAF1, BEX2, BHLHE40, BMF, BRD2, BRMS1L, BTG1, BTG2, C10orf95, C11orf68, C11orf96, C12orf57, C15orf61, C17orf58, C1QL4, C1QTNF6, C1orf216, C22orf39, C3orf52, C3orf80, C8orf88, CACNA1A, CADM2, CAGE1, CAMK2N1, CBX4, CBX8, CCDC102B, CCDC71L, CCDC80, CCDC85B, CCDC88C, CCL2, CCN1, CCN2, CCN3, CCNA1, CCNE1, CCNJ, CCNT2, CCSAP, CD164, CDH24, CDHR3, CDK5R1, CDKN1A, CDKN2D, CEBPA, CEBPB, CEBPD, CENPC, CEP152, CEP295NL, CEP70, CGRRF1, CHCHD7, CHI3L2, CHRNA5, CHST7, CIART, CIMIP2A, CITED1, CITED2, CITED4, CKB, CLDN12, CLDN23, CLDN4, CLDN6, CLDND2, CLEC2B, CLK1, CNBD2, CNNM4, CNTF, CNTN5, COL1A1, COL2A1, COMMD3, CPEB2, CRY1, CSKMT, CSRNP1, CT45A10, CT45A3, CT45A5, CTAG2, CTF1, CTH, CTSL, CTSV, CXCL2, CXCL3, CYP1B1, CYP51A1, CYTH3, DAPK1, DBR1, DCLK2, DCUN1D3, DDIT4, DDX39B, DDX47, DEDD2, DENND2C, DGAT1, DGCR8, DIPK2A, DKK1, DLG2, DLX1, DLX2, DLX5, DMRTA1, DNAJB4, DNAJC25, DNAJC27, DR1, DTNB, DUSP1, DUSP2, DYNLL1, EAF1, EBLN2, EDN1, EFNA1, EFNA3, EFNB1, EFNB2, EGLN1, EGLN3, EGR1, EGR2, EID3, EIF4A1, ELFN1, ELOVL3, EN2, ENPP4, ENTREP1, EPAS1, EPB41L5, EPHA5, EPHB3, EPHX2, EPHX3, EPOP, EREG, ERICH6, ESM1, EVX2, F12, FABP5, FAM117B, FAM171B, FAM181B, FAM43A, FASTKD5, FBXL15, FBXL3, FBXO33, FBXO8, FEM1C, FGD6, FGF5, FGFBP1, FGFR3, FKBP14, FKBP1B, FLVCR2, FOS, FOSB, FOXC1, FOXD1, FOXF2, FOXG1, FOXH1, FOXO1, FRG2, FRG2C, FRRS1, FSBP, FTL, FUT4, FZD4, FZD7, GADD45A, GADD45B, GAL, GAS1, GATA2, GATA3, GATA6, GBX2, GDF15, GEM, GET4, GIPC3, GJB3, GLRX, GLUL, GMNN, GNAI1, GNPDA2, GNPTG, GPCPD1, GPER1, GPR146, GPR3, GPR37, GPRASP1, GRHL1, GRPEL2, GSPT2, GTF2B, GXYLT1, H1-10, H2AJ, H2AP, H2AX, H2AZ1, H3-3A, H3-7, H4C14, HAPSTR1, HBEGF, HCN2, HCST, HDIP1, HERC3, HES1, HES4, HES6, HEXIM1, HEY1, HEY2, HHEX, HIC2, HIPK3, HMGN5, HOXA10, HOXA11, HOXA4, HOXA5, HOXA6, HOXA9, HOXB5, HOXB6, HOXB7, HOXC10, HOXC13, HOXC4, HOXC5, HOXC8, HOXD1, HOXD10, HOXD13, HOXD9, HSD11B1L, HSD11B2, HSD3B7, HSPA1A, HSPA1B, HSPA2, HSPA6, HSPB6, HSPB8, HSPH1, HUS1B, HYPK, ICAM5, ID1, ID2, IDI1, IER2, IER3, IER5, IER5L, IFIT1, IL10, IL11, IL11RA, IL12A, IL17RE, IL33R, IL6, ING1, INSIG1, INSM2, INTS6L, IRF2BPL, IRF4, IRF6, IRF7, IRS2, IRX1, IRX5, ISG15, ISL1, ISOC1, ITPRIP, IZUMO4, JAG1, JAG2, JUN, JUNB, JUND, KANSL1, KATNA1, KBTBD6, KBTBD8, KCNE4, KCNK5, KCTD8, KDM3A, KHDRBS3, KIAA2013, KITLG, KLF11, KLF16, KLF4, KLF5, KLHL11, KLHL15, KLHL21, KLHL31, KMT5B, KREMEN2, KRT17, KRTAP2-3, KRTAP3-1, KRTAP4-9, KTI12, LACTB, LAG3, LAGE3, LAMB3, LBH, LCN2, LENG8, LGMN, LGR4, LHX1, LHX6, LHX9, LIFR, LMO2, LPAR6, LRATD2, LRFN4, LRIG1, LRRC37B, LURAP1L, LUZP1, LYPD3, MAB21L1, MACIR, MAD1L1, MAFA, MAFB, MAFF, MAFG, MAGEH1, MAGI3, MAMDC4, MAP1LC3B2, MAP3K21, MAP3K8, MAPKBP1, MARCHF3, MARCKS, MATN4, MATR3, MB21D2, MC4R, MCPH1, MED18, MED26, MESP1, METRNL, MEX3B, MICALL2, MID1IP1, MIDN, MISP3, MKNK2, MKRN2, MLLT3, MME, MMP13, MMP25, MNX1, MOAP1, MRPL34, MRPL38, MRPL41, MRPS24, MSH4, MSL2, MSX1, MSX2, MT1X, MTMR3, MUTYH, MXD1, MXD4, MXI1, MYC, MYLIP, MYO15B, NAF1, NANOS1, NAP1L2, NAP1L3, NBPF1, NCBP2AS2, NDRG1, NECTIN4, NEFL, NEUROG2, NFIL3, NFKBIZ, NHLH2, NICOL1, NKX2-1, NKX2-3, NKX2-4, NKX2-5, NKX3-2, NMB, NMD3, NME2, NMU, NOAZFP, NOP56, NOPCHAP1, NOS1AP, NPY1R, NR0B1, NR1D1, NR2F1, NR2F2, NR4A2, NRIP3, NSMCE3, NT5DC3, NTS, NUAK2, NUDT10, NUDT11, NUDT4, NXF1, NXPH4, OAT, OCIAD2, ODC1, OGFRL1, OLIG1, OMP, OR10D3, OR51I1, OSER1, OSR2, OTUD1, OTULIN, OTX1, OXCT2, PANX1, PAQR3, PBDC1, PCDH10, PCDH18, PCDHA13, PCDHA2, PCDHA3, PCDHA5, PCDHA7, PCDHAC1, PCDHGA5, PCGF1, PDXP, PEG10, PELI1, PELO, PER1, PEX39, PGAP1, PHLDA2, PIM1, PIP4P2, PITX2, PIWIL2, PLCD1, PLD6, PLEKHF2, PLEKHO2, PLK2, PLPP3, PMAIP1, PNMA1, PNMT, PNRC1, POLR2A, POMGNT2, POTEG, POTEH, POTEM, POU3F1, POU3F3, PPAT, PPM1D, PPM1N, PPP1R13B, PPP1R2, PPP2R5A, PRDM12, PRDM2, PRELID2, PRKAB2, PRPF18, PRRG2, PRRT2, PRSS27, PRSS36, PSMA1, PSPC1, PTGER4, PTGS2, PTX3, RAB11FIP1, RAB11FIP5, RAB30, RAB33B, RAB8B, RALY, RASD1, RASGEF1B, RASL11A, RBM11, RBM12, RBM14, RBM15, RBM24, RCL1, RCOR2, RGCC, RGS16, RGS2, RGS3, RGS4, RHBDL1, RHOB, RHOV, RIPK2, RND1, RND3, RNF103, RNF11, RNF113A, RNF122, RNF139, RNF144B, RNF19B, RPA4, RPL21, RPL39, RPS17, RRAGB, RRAS2, RSRP1, RTL5, RTN4R, RYBP, S100A14, S100Z, S1PR1, SACK1E, SAMD5, SAT1, SBSN, SCML1, SCN1B, SCO2, SDC2, SELENBP1, SEMA6C, SEPTIN1, SERF1B, SERPINE1, SERTAD1, SERTAD2, SESN2, SFN, SGK1, SGMS2, SGPP1, SGTB, SIAH1, SIGIRR, SIRT1, SIX2, SKI, SLC10A3, SLC15A3, SLC16A1, SLC17A7, SLC2A14, SLC2A3, SLC30A1, SLC30A3, SLC35E4, SLC38A5, SLC39A5, SLC40A1, SLC66A2, SLC9A9, SLC9B1, SMAD7, SMIM26, SMOX, SNAI1, SNAI2, SNURF, SNX18, SOAT2, SOCS1, SOCS3, SOCS5, SOCS6, SOD2, SOWAHC, SOX11, SOX13, SOX18, SOX2, SOX4, SOX9, SP6, SPEF1, SPHK1, SPIN3, SPIN4, SPMAP2L, SPP1, SPTY2D1, SRCAP, SREK1, SRRT, SRSF2, SRSF5, STAM, STARD4, STC1, SUMO4, SYNGR3, SYP, TAC1, TAF5L, TAF9, TAMALIN, TBCC, TBX20, TCF15, TCHH, TENT5A, TENT5B, TENT5C, TERF2IP, TEX14, THAP11, THAP12, TICAM2, TIGD3, TIMM23B, TLE1, TLE3, TLNRD1, TMEFF2, TMEM100, TMEM107, TMEM129, TMEM158, TMEM185A, TMEM200B, TMEM201, TMEM64, TMEM74, TMPPE, TMSB10, TMSB15B, TMSB4X, TMT1A, TNFAIP3, TNFSF9, TOB1, TOPORS, TP53BP2, TP53INP1, TP53INP2, TP53TG3D, TPBG, TPPP3, TPRN, TRAPPC5, TRIAP1, TRIB1, TRIM36, TSPYL2, TSSK6, TTN, TTPA, TUBA1A, TUBB2A, TUBB3, TUBB4B, TUFT1, TUSC1, TVP23C, TXNIP, TYW1B, UBE2D1, UBE2Q2, UBE3D, UBL3, ULBP2, UQCC4, USP2, VAMP1, VAMP2, VASN, VCX, VCX2, VGF, VMO1, WDPCP, WDR47, WDR74, WTAP, XKR6, YPEL2, YPEL3, ZBTB10, ZBTB17, ZBTB34, ZC3H12A, ZCCHC3, ZFP36, ZFP36L1, ZFP36L2, ZHX1, ZIC1, ZIC2, ZIC4, ZMAT3, ZMYM5, ZNF184, ZNF211, ZNF235, ZNF256, ZNF263, ZNF280A, ZNF296, ZNF410, ZNF503, ZNF529, ZNF540, ZNF580, ZNF622, ZNF703, ZNF821, ZNRF1, ZNRF2
